Paper: PMC8477535 (part 3 of 25)
Gene lists read by software from the paper's tables and supplementary files (Rummagene). Names were converted to human gene symbols, whatever the organism studied; row order is not kept.

Column: 12943_2021_1419_MOESM19_ESM.xlsx-C14_KC-4-Unnamed_0; 12943_2021_1419_MOESM19_ESM.xlsx-C14_KC-4-Gene
Caption: (Fig. S6A-B, Table S16). Despite complete clinical clearance, general decreases in inflammatory mediators (Tables S17-S**18**)  Additional file 19: Table S18
Genes (1185): A1BG, ABLIM1, ABRACL, ACADS, ACAP1, ACAP2, ACAT2, ACOT7, ACTB, ACTR3, ADAMTS1, ADAR, ADGRE1, ADGRE5, ADK, ADRB2, AGPAT2, AHNAK2, AIP, AK1, AK4, AKNA, AKR1B10, ALDH2, ALDH3A1, ALDH3A2, ALDH4A1, ALDH7A1, ALOX5AP, ANK3, ANKHD1, ANKRD44, ANKRD50, ANP32A, ANP32B, ANP32E, ANTKMT, ANTXR1, ANXA11, ANXA2R, ANXA4, ANXA5, ANXA6, ANXA8, ANXA8L1, AOPEP, AP1M1, APBB1IP, APCDD1, APOBEC3B, APOBEC3G, APOE, APOL6, AQP3, AREG, ARFIP1, ARHGAP15, ARHGAP30, ARHGAP4, ARHGAP5, ARHGAP9, ARHGDIA, ARHGDIB, ARHGEF12, ARHGEF26, ARHGEF6, ARID5A, ARID5B, ARL2, ARL4D, ARL6IP1, ARL6IP4, ARL6IP5, ARPC1B, ARPC2, ARPC3, ARPC5, ARPC5L, ARRB2, ASF1B, ASPH, ASS1, ATF3, ATG12, ATP10D, ATP1B3, ATP5F1E, ATP5ME, ATP5MF, ATP5MG, ATP5MJ, ATP5MK, ATP6V0E1, AVPI1, B2M, BAIAP2, BANF1, BASP1, BATF, BATF3, BCAM, BCL10, BCL11A, BCL2L1, BEX3, BICD2, BID, BIN1, BIN2, BIRC3, BIRC5, BLCAP, BLVRB, BMP7, BOLA3, BRD2, BST2, BTF3, BTG2, C12orf57, C12orf75, C19orf33, CA12, CA2, CALD1, CALM1, CALM3, CALML3, CALML5, CALR, CAMK4, CAP1, CAPN2, CAPNS2, CAPZB, CARD16, CASZ1, CAV1, CAV2, CAVIN1, CAVIN3, CBLB, CBR1, CBX3, CBY1, CCDC107, CCDC167, CCDC47, CCDC85B, CCL27, CCN1, CCNB1IP1, CCND1, CCND3, CCNL1, CCR7, CCT4, CD2, CD226, CD247, CD27, CD28, CD320, CD37, CD3D, CD3E, CD3G, CD4, CD40LG, CD47, CD48, CD5, CD52, CD53, CD58, CD59, CD6, CD7, CD70, CD74, CD9, CD96, CD99, CDC42, CDCP1, CDH1, CDHR1, CDIP1, CDK2AP2, CDKN1A, CDKN2AIP, CDKN3, CELF2, CENPA, CENPE, CENPM, CEP112, CES2, CFAP68, CFL1, CFLAR, CHCHD2, CHN1, CHP2, CIAO2A, CIB1, CITED2, CLCA2, CLDN1, CLDND1, CLEC2A, CLEC2D, CLIC1, CLSPN, CLSTN1, CLU, CMSS1, CMTM7, CNTRL, COL17A1, COL27A1, COL5A1, COL6A3, COL7A1, CORO1A, CORO1B, COTL1, COX17, COX20, COX4I1, COX5A, COX6B1, COX6C, COX7C, COXFA4, COXFA4L2, CPM, CPNE3, CRAT, CREM, CRYAB, CSK, CSNK1A1, CSNK2B, CSRP2, CST3, CST7, CSTA, CTLA4, CTNNA1, CTNND1, CTSA, CTSB, CTSC, CTSS, CXADR, CXCL13, CXCL14, CXCR3, CXCR4, CYB5R1, CYBA, CYBC1, CYC1, CYP3A5, CYSTM1, CYTIP, DAAM1, DAPL1, DDIT3, DDX17, DDX39A, DDX60, DEFB1, DEGS1, DEK, DENND2C, DESI2, DLX5, DMKN, DNAJA1, DNAJB1, DNAJB6, DNAJC1, DNAJC15, DNPH1, DOCK10, DOCK2, DOCK8, DOK2, DPP7, DPYSL2, DRAP1, DSC1, DSC2, DSC3, DSE, DSG1, DSG3, DSP, DST, DSTN, DTYMK, DUSP1, DUSP14, DUSP2, DUSP4, DUSP6, DUT, DYNC1LI2, DYNC2I2, DYNLL1, EBI3, EDF1, EEA1, EEF1A1, EEF1B2, EEF1D, EEF1E1, EEF1G, EEF2, EFEMP1, EFHD2, EFNA1, EFNB1, EGFR, EGLN3, EGR1, EHD4, EHF, EIF1, EIF2AK1, EIF2AK2, EIF2S2, EIF2S3, EIF3E, EIF3K, EIF4A2, EIF4B, EIF4EBP3, EIF5, EIF5A, ELL2, ELL3, ELMO1, ELOB, ELOVL5, EMB, EMD, EMP1, EMP2, EMP3, ENO1, ENO2, ENTPD1, EPHA2, EPHB6, EPS8L2, EPSTI1, ESRP1, ETS1, ETV3, EVI2B, EVL, EVPL, EXPH5, F11R, F12, FAAP20, FAM107B, FAT1, FAT2, FBL, FBN1, FBXW5, FBXW7, FDPS, FDX1, FERMT1, FERMT3, FGFBP1, FGFR3, FHL2, FKBP5, FKBP8, FLI1, FLNA, FLOT2, FLT3LG, FMNL1, FNBP1, FOS, FOSB, FOXP3, FPGS, FRMD4A, FRMD6, FSCN1, FTH1, FUS, FXYD2, FXYD3, FXYD5, FYB1, FYN, FZD6, G3BP1, GADD45B, GADD45GIP1, GALM, GAPDH, GATM, GBP1, GBP4, GBP5, GIMAP4, GIMAP6, GIMAP7, GJA1, GJB3, GJB5, GLIPR2, GLRX, GLUL, GM2A, GMFG, GNAI1, GNAI2, GNG12, GNG2, GNG5, GOLGA4, GOLGB1, GPBP1, GPC1, GPI, GPNMB, GPR65, GPR87, GPRIN3, GPSM3, GPX4, GRB2, GRHL2, GRN, GRSF1, GSDMD, GSTK1, GSTO2, GSTP1, GTF2H3, GTF3A, GTF3C6, GTSF1, GUK1, GYPC, GZMA, GZMM, H1-2, H1-4, H2AC11, H2AC12, H2AC17, H2AC20, H2AX, H2AZ1, H2AZ2, H3-3B, H3C2, H3C3, H3C8, H4C3, HAPLN3, HBEGF, HCLS1, HCST, HDIP1, HERC6, HES1, HEXB, HEXIM1, HIGD1A, HIRIP3, HLA-A, HLA-B, HLA-C, HLA-DMA, HLA-DPA1, HLA-DPB1, HLA-DQA1, HLA-DQA2, HLA-DQB1, HLA-DRA, HLA-DRB1, HLA-DRB5, HLA-E, HLA-F, HMGB1, HMGB2, HMGN1, HMGN2, HNRNPK, HOOK1, HOOK2, HOPX, HOXA9, HOXC10, HPRT1, HSD17B11, HSF1, HSP90AA1, HSP90AB1, HSPA1A, HSPA1B, HSPA2, HSPA4L, HSPA6, HSPB1, HSPB8, HSPD1, HSPH1, HTATIP2, HTATSF1, IAH1, ICAM3, ICOS, ID1, ID3, ID4, IDH2, IDS, IER2, IER3, IFI35, IFI44, IFI44L, IFI6, IFIT3, IFITM1, IFITM2, IFRD1, IGFL2, IGSF8, IKZF1, IL12RB1, IL16, IL18, IL1RN, IL20RB, IL21R, IL27RA, IL2RA, IL2RB, IL32, IL33, IL7R, IMPA2, IMPDH2, INO80E, INTS6, IQGAP2, IRF6, IRF7, IRS2, ISG15, ISG20, ITGA2, ITGA6, ITGAL, ITGB1BP1, ITGB2, ITGB7, ITK, ITM2A, ITM2B, ITM2C, ITPR2, JAG1, JAK3, JPT1, JTB, JUN, JUNB, JUP, KCNAB2, KCNK7, KCNMA1, KCNN4, KCTD1, KDELR2, KDM5B, KIAA0040, KIAA1217, KIF2A, KIR3DL2, KITLG, KLC3, KLF10, KLF4, KLF5, KLF6, KLK10, KLK11, KRT1, KRT10, KRT14, KRT15, KRT2, KRT31, KRT5, KRT7, KRTCAP2, KRTDAP, LAD1, LAIR2, LAMB3, LAMB4, LAP3, LAPTM4A, LAPTM5, LAT, LBH, LCK, LCP1, LCP2, LDAF1, LDHA, LDHB, LDLRAD4, LEPROTL1, LETMD1, LGALS1, LGALS3, LGALS7, LGALS7B, LGALS9, LIMD2, LMNA, LOC102724594, LPXN, LRATD1, LRIG3, LRRFIP1, LTB, LY6D, LY6E, LYPD3, MACROH2A1, MAD2L2, MAF1, MAFB, MAFF, MAL, MAP4K1, MAP7, MAPK13, MARCKS, MAST4, MBNL2, MBP, MCRIP1, MCUB, MEA1, MED10, MED13L, METTL9, MFNG, MFSD2A, MGME1, MGST2, MIB2, MICOS10, MKI67, MKNK2, MLF2, MMP28, MORF4L1, MPZL2, MRPL41, MRPL52, MRPS24, MSN, MT1F, MT1X, MT2A, MVP, MX1, MYADM, MYC, MYEF2, MYH9, MYL12A, MYL12B, MYL6, MYL6B, MYLIP, MYO1G, MZT2A, MZT2B, NAA10, NAA38, NAAA, NACA, NCAPH, NCKAP1, NCKAP1L, NCOR2, NDC80, NDFIP1, NDFIP2, NDUFA1, NDUFA11, NDUFA3, NDUFA6, NDUFAF8, NDUFB1, NDUFB2, NDUFB7, NDUFB8, NDUFS6, NDUFV2, NECTIN1, NEDD8, NFATC2, NFE2L2, NFIA, NFIC, NFIX, NFKB2, NFKBIZ, NIBAN1, NICOL1, NINJ1, NINJ2, NME1, NME2, NMU, NOL3, NOLC1, NOP53, NOTCH1, NOTCH3, NPC2, NPR3, NR4A1, NR4A2, NSG1, NT5C, NUPR1, OASL, OLFM2, OVOL1, OXR1, P2RY1, P2RY10, P3H2, PABPC1, PACSIN3, PALMD, PARK7, PARP9, PARVB, PARVG, PAXX, PBXIP1, PCDH7, PDCD5, PDE3B, PDE4B, PDIA3, PDIA6, PDLIM1, PER3, PERP, PET100, PFKP, PFN1, PGAM1, PGAP2, PGF, PGK1, PGM2L1, PHF19, PHF6, PHGDH, PIK3C2G, PIK3CB, PIK3R5, PIM1, PIM2, PIMREG, PIN1, PITHD1, PKM, PKN2, PKP1, PKP3, PKP4, PLAAT4, PLEKHA1, PLK2, PLPP2, PLS3, PLTP, PNPLA2, PNRC1, POLDIP2, POLR3GL, POMP, POSTN, PPDPF, PPIA, PPIB, PPL, PPM1G, PPP1CA, PPP1R10, PPP1R13L, PPP1R15A, PPP1R16A, PPP1R16B, PPP1R7, PPP2R3A, PPP3CC, PPP6R1, PRDM1, PRDX3, PRDX4, PRELID1, PREX1, PRG4, PRPS1, PRR13, PRRG4, PRSS3, PRXL2A, PSAT1, PSIP1, PSMA2, PSMA5, PSMA6, PSMB10, PSMB3, PSMB8, PSMB9, PSMC3, PSMD8, PSME1, PSME2, PSTPIP1, PTGR1, PTGS1, PTP4A3, PTPN13, PTPN7, PTPRC, PTPRCAP, PTPRF, PTPRZ1, PYCARD, QSER1, R3HDM4, RAB10, RAB13, RAB25, RAB27A, RAB27B, RAB38, RAB5IF, RAB8B, RAC2, RACK1, RALBP1, RALY, RAN, RANBP1, RAP1B, RARG, RASD1, RASSF5, RBM17, RBM3, RBPJ, RBX1, RCSD1, RESF1, RFTN1, RGCC, RGS1, RGS10, RGS12, RGS9, RHOA, RHOF, RHOG, RHOH, RILPL2, RIOK3, RIPOR2, RNASEK, RNASET2, RND3, RNF115, RNF141, RNF213, RNPS1, ROCK1, ROMO1, RORA, RRAGA, RRP1B, RRP7A, RSL1D1, RSRP1, RTN4, RUNX3, S100A10, S100A14, S100A16, S100A4, S100A6, S100A8, S100A9, SAC3D1, SAMD9L, SAMHD1, SAMSN1, SARAF, SASH3, SATB1, SBSN, SCCPDH, SDC1, SDCCAG8, SDF2L1, SDHD, SEC11C, SEC22A, SEC61G, SELL, SELPLG, SEMA4A, SENP6, SEPTIN1, SEPTIN11, SEPTIN6, SEPTIN9, SERF2, SERPINB1, SERPINB2, SERPINB5, SERPINB9, SERTAD1, SERTAD2, SERTAD3, SFN, SFXN1, SH2D1A, SH2D2A, SH3BGRL3, SH3KBP1, SH3YL1, SHFL, SHISA5, SHKBP1, SHTN1, SIGIRR, SIT1, SIVA1, SKA2, SKAP1, SLA, SLAMF1, SLC1A3, SLC25A36, SLC25A38, SLC25A5, SLC25A6, SLC2A1, SLC2A3, SLC38A2, SLC39A6, SLC75A1, SLIRP, SMAD5, SMAP2, SMC3, SMIM7, SMS, SNAI2, SNRPB, SNRPB2, SNRPD1, SNRPF, SNRPG, SNX10, SNX2, SOX15, SP110, SPATS2, SPINT1, SPINT2, SPN, SPOCK2, SPPL2A, SPTAN1, SPTSSA, SREK1IP1, SRGN, SRI, SRP14, SRSF11, SSNA1, ST6GALNAC2, ST8SIA4, STAP2, STAT1, STAT4, STING1, STK10, STK17B, STK4, STMN1, SUB1, SUMO3, SURF4, SVIL, SVIP, SYNE2, SYT11, SYT8, SYTL1, SYTL3, TACC2, TACC3, TACSTD2, TADA3, TAF1D, TAF4B, TAGLN2, TAP1, TAPBP, TAX1BP3, TBC1D10C, TBCB, TCEA3, TCF7, TCIRG1, TENT5A, TENT5B, TESC, TFAP2A, TFAP2C, TFPT, TGIF1, THBD, THEM4, THEM5, TIGIT, TIMP1, TINCR, TIPARP, TLCD3A, TLN1, TM7SF3, TMA7, TMBIM1, TMBIM4, TMCO1, TMEM120A, TMEM134, TMEM14A, TMEM160, TMEM168, TMEM258, TMEM45A, TMEM79, TMSB10, TMSB4X, TMUB1, TNFRSF18, TNFRSF19, TNFRSF1B, TNFRSF4, TNFSF10, TNIP1, TNIP2, TNNT1, TNS4, TNXB, TOB1, TOB2, TOMM20, TOR2A, TOX, TP53AIP1, TP63, TPBG, TPI1, TPM3, TPM4, TPPP3, TPT1, TRA2A, TRABD2A, TRAF1, TRAF3, TRAF3IP3, TRAK1, TRAPPC1, TREM2, TRIAP1, TRIM29, TRIP6, TRIR, TSC22D3, TSEN34, TSPAN17, TSPAN2, TTF1, TUBA1A, TUBA1B, TUBB, TUSC2, TUT4, TWF2, TXN, TXNIP, TYMP, TYMS, TZMP1, U2AF1, UBC, UBE2C, UBE2D2, UBE2I, UBE2J2, UBE2L6, UBE2N, UBL5, UBXN4, UCP2, UHRF1, UQCR10, UQCRFS1, URM1, UROS, USPL1, VAMP3, VAMP5, VAV3, VGLL4, VIM, VOPP1, VPS35, VPS36, VSIG10L2, WAS, WDR1, WDR47, WDR54, WIPF1, XAF1, XBP1, XG, YBX1, YBX3, YWHAB, ZAP70, ZBED5, ZBTB11, ZBTB7B, ZC3H12A, ZDHHC12, ZDHHC24, ZEB1, ZFP36, ZFP36L1, ZFYVE21, ZKSCAN1, ZNF385A, ZNF511, ZNF750, ZNF770, ZNG1E

Column: 12943_2021_1419_MOESM19_ESM.xlsx-C15_KC-5-Unnamed_0; 12943_2021_1419_MOESM19_ESM.xlsx-C15_KC-5-Gene
Caption: (Fig. S6A-B, Table S16). Despite complete clinical clearance, general decreases in inflammatory mediators (Tables S17-S**18**)  Additional file 19: Table S18
Genes (296): ABI1, ADRB2, AKR1A1, ALDH2, ALDH3A1, ALDH3A2, APOE, APP, AQP3, ARF1, ARL2, ARL6IP1, ASPH, ATF3, ATP1B3, ATP5MC2, ATP5ME, ATP6AP2, ATP6V0E1, ATRX, B2M, BCAP31, BCLAF1, BRD2, BST2, BTG1, BTG2, C12orf57, C21orf91, CALD1, CANX, CAPNS2, CAVIN1, CBR1, CCDC47, CCL27, CCND1, CCND2, CD164, CD46, CD9, CDCA7L, CDKN2AIP, CITED2, CLDN1, COL17A1, CRIP1, CRYAB, CSNK2B, CST3, CXCL14, CYC1, DAAM1, DDIT4, DDX17, DEGS1, DHX36, DMKN, DNAJA1, DNAJB1, DNAJC4, DSC1, DSC3, DSG1, DSP, DST, DUSP1, DYNC1H1, DYNLL1, EEF1A1, EEF1G, EFEMP1, EFNA1, EID1, EIF3A, EIF3D, EIF3E, EIF4A2, EML2, EML4, EPC1, EPHB6, EPSTI1, ERGIC3, ERH, ESD, EZR, F11R, FABP5, FBXW7, FGFBP1, FNBP4, FOS, FOSB, FTH1, FUS, GADD45B, GAPDH, GATA3, GATM, GJA1, GJB2, GLTP, GOLGA4, GOLGB1, GPBP1, GPNMB, GRN, GSTP1, H4C3, HADHA, HNRNPA2B1, HNRNPU, HOPX, HSD17B10, HSP90AA1, HSP90AB1, HSPA1A, HSPA1B, HSPA2, HSPA5, HSPB1, HSPD1, HSPH1, ID3, IER2, IFI27, IFITM1, IFITM3, IGSF8, IL18, IMPDH2, ISG15, ITGA2, JUN, KDELR1, KHDRBS1, KITLG, KLF5, KLK11, KRR1, KRT1, KRT10, KRT15, KRT16, KRT2, KRT6A, KRT6B, KRT6C, LAMTOR4, LAPTM4A, LDAF1, LGALS3, LMAN1, LSP1, LUC7L3, LY6D, LYPD3, MAFB, MARCKS, MDH1, MGME1, MGST2, MGST3, MICOS10, MLF2, MPHOSPH8, MRPL27, MRPS24, MT2A, MTPN, MYC, MYCBP2, NAB1, NDUFA13, NDUFB11, NFE2L2, NINJ1, NME1, NME2, NPC2, NR4A1, NUPR1, PABPC1, PALMD, PDCD4, PDIA3, PERP, PGAP2, PGRMC1, PLEKHA1, PLK2, PLPP2, PNN, PNRC1, POSTN, PPIA, PPP1R12A, PRELID1, PRKAR1A, PRKCSH, PRKDC, PRNP, PRRC2C, PSAP, PSAT1, PSMA1, PSME2, PTBP3, PTGES3, PTGS1, PTPN13, PTPRZ1, RASD1, RBM25, RNASEK, RND3, RNF13, ROCK1, RORA, RSF1, RSRP1, RTN4, S100A11, S100A2, S100A7, S100A8, S100A9, SAP18, SCAF11, SDCCAG8, SENP6, SEPTIN7, SERPINB3, SERPINB4, SERPINB5, SF3B6, SFN, SH3YL1, SKP1, SLC25A6, SLC38A2, SLC39A6, SLIRP, SMAD5, SMIM7, SOD1, SPCS2, SPINT2, SPSB3, SRPRA, SRSF11, SSR1, SSR2, SSR4, SUMO2, SYNE2, SYT8, SYTL1, TAF7, TAX1BP3, TECR, TFAP2A, TFAP2C, THEM5, TMBIM4, TMBIM6, TMEM123, TMEM43, TMEM45A, TMEM59, TMSB10, TNFAIP3, TNFRSF19, TOB1, TOMM20, TP53AIP1, TP63, TPR, TRAM1, TRAPPC4, TRIAP1, TUBB2A, TUT4, TXNIP, U2AF2, UBB, UBC, UBXN4, VAMP8, VPS36, WSB1, ZBED5, ZFP36, ZFP36L1, ZNF385A

Column: 12943_2021_1419_MOESM19_ESM.xlsx-C16_LEC-Unnamed_0; 12943_2021_1419_MOESM19_ESM.xlsx-C16_LEC-Gene
Caption: (Fig. S6A-B, Table S16). Despite complete clinical clearance, general decreases in inflammatory mediators (Tables S17-S**18**)  Additional file 19: Table S18
Genes (162): ACAP2, ACKR3, ADAR, AK2, ANXA5, APOL6, APP, ARL2, ARL6IP1, ARPC3, ATF3, ATP5F1E, ATP5MK, B2M, BCAP31, BST2, C1QBP, C1R, CALML5, CALR, CAV1, CCDC85B, CCL14, CCND1, CD47, CD74, CD99, CDC42EP3, CIMAP1B, CLEC14A, CMTM7, COL18A1, COL4A1, CRIP1, CST3, CTSA, CTSB, CTSS, CXCL14, DMKN, DNAJB1, DSC3, DSG1, DTX3L, ECSCR, EEF1G, ENG, EPSTI1, ESAM, F2RL3, FAAP20, FLNA, FOSB, GADD45GIP1, GBP1, GBP2, GBP4, GMFG, GNG5, GTF3A, GUK1, HLA-A, HLA-B, HLA-C, HLA-E, HSP90AA1, HSPA1A, HSPA1B, HSPH1, IFI6, IFIT1, IFIT3, IFITM3, IGFBP5, IGFBP7, IL32, ISG15, ISG20, ITM2B, KRT1, KRT10, KRT14, KRT15, KRT2, KRT5, KRTDAP, LAP3, LGALS7, LGALS7B, LGALS9, LMNA, LY6D, LY6E, MAP1LC3A, MCUB, MGLL, MGP, MMRN1, MPG, MRPL52, MRPS18C, MT2A, MX1, MX2, NAMPT, NNMT, NR4A1, OAS1, OAS2, PARP9, PDLIM1, PDPN, PFN1, PGLS, PHACTR2, PLAAT4, PMP22, PNPLA2, PPM1G, PRELID1, PRSS23, PSMB8, PSMB9, PSME1, PSME2, RAB4A, RCN1, RHOB, RNASEK, ROMO1, RRAGA, RSAD2, S100A14, S100A2, S100A4, S100A6, SDF2L1, SEM1, SERPING1, SFN, SH3BGRL3, SHISA5, SLFN5, SLIRP, SP100, SPRY1, SPTBN1, STAT1, TAGLN2, TAP1, TGFBR2, TM4SF18, TMEM258, TMSB10, TNFRSF4, TNFSF10, TRIM29, TUSC3, TYMP, UBE2L6, UQCRFS1, VAMP5

Column: 12943_2021_1419_MOESM19_ESM.xlsx-C17_other-Unnamed_0; 12943_2021_1419_MOESM19_ESM.xlsx-C17_other-Gene
Caption: (Fig. S6A-B, Table S16). Despite complete clinical clearance, general decreases in inflammatory mediators (Tables S17-S**18**)  Additional file 19: Table S18
Genes (77): ARL6IP1, ATP5F1E, B2M, BST2, C19orf33, CCN2, COL17A1, CRIP1, CSNK2B, CST3, DMKN, DNAJB1, DSC3, DSG1, DSP, EEF1G, FGF7, FOS, FXYD3, GADD45GIP1, HLA-B, HLA-C, HOPX, HSP90AA1, HSP90AB1, HSPA1A, HSPA1B, HSPB1, IER2, IER3, IFI27, IFI44L, IFI6, IFIT3, IFITM1, IFITM3, IGFBP4, ISG15, ITM2B, JUN, JUP, KRT1, KRT10, KRT14, KRT15, KRT2, KRT5, KRTDAP, LGALS7, LGALS7B, LY6D, LY6E, MX1, MX2, MYL12A, NDUFA11, NME2, NNMT, OAS1, PERP, PLAC9, PPP1R15A, PRELID1, PRSS23, RCN1, RNASEK, S100A14, S100A2, S100A6, SFN, SH3BGRL3, STAT1, TMBIM4, TMSB10, TMSB4X, TPM4, TYMP

Column: 12943_2021_1419_MOESM19_ESM.xlsx-C18_MFB-2-Unnamed_0; 12943_2021_1419_MOESM19_ESM.xlsx-C18_MFB-2-Gene
Caption: (Fig. S6A-B, Table S16). Despite complete clinical clearance, general decreases in inflammatory mediators (Tables S17-S**18**)  Additional file 19: Table S18
Genes (94): A2M, ADISSP, ANGPT1, ARPC3, ATP5F1E, B2M, BST2, C1QTNF1, C1R, C1S, CCL13, CCL26, CD36, CDKN1A, CFH, CNN3, COL18A1, COL1A1, COL3A1, COL4A1, COL4A2, COL5A2, COL6A1, COL6A2, COL6A3, CRIP1, CST3, CYC1, DEPP1, DMKN, DNAJB1, DSP, EEF1G, FILIP1L, GADD45B, GADD45GIP1, GBP1, GBP2, HLA-A, HLA-B, HLA-C, HSP90AA1, HSP90AB1, HSPA1A, HSPA1B, HSPB1, IER2, IFI27, IFI44L, IFI6, IFIT3, IFITM1, IFITM3, IGFBP4, IGFBP7, ISG15, ITGA1, ITM2B, KRT1, KRT10, KRT14, KRT5, LAP3, LGALS3BP, LGALS7B, LY6D, LY6E, MT2A, NDFIP1, NNMT, NR4A1, PCOLCE, PERP, PFN1, PGLS, PLSCR1, PNPLA2, POSTN, PRSS23, RCN1, RGS16, RHOBTB3, SELENOM, SERPINF1, SERPING1, SFN, SLC2A3, SPARC, STAT1, STEAP4, TGFBI, TIMP3, TYMP, ZFP36L1

Column: 12943_2021_1419_MOESM19_ESM.xlsx-C19_DC-2-Unnamed_0; 12943_2021_1419_MOESM19_ESM.xlsx-C19_DC-2-Gene
Caption: (Fig. S6A-B, Table S16). Despite complete clinical clearance, general decreases in inflammatory mediators (Tables S17-S**18**)  Additional file 19: Table S18
Genes (17): CXCL14, DMKN, DNAJB1, DSC3, HSPA1A, HSPA1B, HSPH1, KLF5, KRT1, KRT10, KRT14, KRT5, LGALS7, LY6D, PERP, S100A14, SBSN

Column: 12943_2021_1419_MOESM19_ESM.xlsx-C20_MEL-Unnamed_0; 12943_2021_1419_MOESM19_ESM.xlsx-C20_MEL-Gene
Caption: (Fig. S6A-B, Table S16). Despite complete clinical clearance, general decreases in inflammatory mediators (Tables S17-S**18**)  Additional file 19: Table S18
Genes (14): BST2, DCT, FAAP20, HLA-B, HLA-C, IFITM1, IFITM3, ISG15, LY6E, MLANA, PFN1, PRELID1, PSME1, TYRP1

Column: 12943_2021_1419_MOESM5_ESM.xls-C0_TC1-Unnamed_0; 12943_2021_1419_MOESM5_ESM.xls-C0_TC1-Gene
Caption: However, DEGs between plaque/tumor vs. patch lesions were generally low in non-malignant cells (Fig. **4**)  Additional file 5: Table S4
Genes (133): ACTB, AHNAK, AMD1, ANP32B, ANXA11, ANXA6, ARF5, ARL6IP1, BATF, BCAS2, BRD2, BTG1, BTG2, CCDC85B, CCR7, CD55, CD74, CD82, CDKN1A, CDKN1B, CITED2, CKS2, CLDND1, CLIC1, COX5A, CREM, CXCR4, CYTIP, DDX3X, DHX36, DNAJA1, DNAJB1, DNAJB6, DNPH1, DUSP1, EEF1G, EMP3, FOXP3, GNG5, GPR183, GPR65, GRB2, GTF2B, GUK1, HLA-A, HLA-B, HLA-C, HLA-DRB5, HMGN1, HSP90AA1, HSPA1A, HSPA1B, IER2, IFI44L, IFITM3, IL2RA, IL32, ITM2B, JUN, JUNB, KRT14, LGALS1, LMNA, LRRFIP1, LY6E, MCL1, MGST3, MRPL41, MRPL52, MYH9, MYL6, NDFIP1, NFKBIA, NR4A2, P4HB, PABPC1, PASK, PDE4B, PDIA3, PFN1, PIK3R1, PKM, PNRC1, PPM1G, PPP1R2, PSMB9, PSME2, PTGER4, RANBP1, RHOH, RPL13A, RPL26, RPL37, RPL38, RPL39, RPL41, RPS10, RPS15A, RPS17, RPS21, RPS26, RPS27, RPS29, RPS3A, RPS4X, RPS4Y1, RSRP1, S100A11, S100A4, S100A6, SAMSN1, SARAF, SAT1, SDCBP, SELENOK, SELL, SLC2A3, SLC38A2, SRSF7, STAT1, SYNGR2, TAGAP, TAGLN2, TLE5, TNFRSF18, TNFRSF1B, TNFRSF4, TOB1, TPT1, TYMP, VIM, YPEL5, ZNF331

Column: 12943_2021_1419_MOESM5_ESM.xls-C1_TC2-Unnamed_0
Caption: However, DEGs between plaque/tumor vs. patch lesions were generally low in non-malignant cells (Fig. **4**)  Additional file 5: Table S4
Genes (467): A1BG, ACTN4, ADAR, ADGRE5, ADI1, AHNAK, ALOX5AP, ANXA1, ANXA11, ANXA2, ANXA5, ANXA6, AP3S1, APOBEC3G, APRT, AQP3, ARHGAP15, ARHGEF6, ARID5A, ARID5B, ARMC2, ATP1B3, ATP5MC1, ATP5ME, ATP5MK, ATP6AP1, ATP6V1F, B2M, BACH1, BAIAP3, BAX, BBLN, BCAP31, BCAS4, BIN2, BIRC3, BLVRA, BNIP3L, BST2, BTG1, BTN3A2, C12orf75, C1orf162, CALCOCO2, CALM1, CAP1, CAPG, CAPN1, CARS1, CAST, CCDC107, CCL5, CCND2, CCR4, CCR7, CD151, CD247, CD248, CD3E, CD3G, CD40LG, CD52, CD63, CD70, CD74, CD79A, CD9, CD99, CDCA7, CDK2AP2, CDKN1B, CFL1, CHST12, CIRBP, CISH, CKLF, CLEC2B, CLIC1, CLU, CNBP, CNN2, CNOT7, COPS9, CORO1B, COX4I1, COX7B, CPNE2, CRIP1, CSTB, CTSW, CUEDC2, CXCL13, CXCR3, CYBA, DBI, DDIT4, DECR1, DEK, DGKA, DHRS7, DNAJC15, DOK2, DSTN, DYNLL1, EDF1, EEF1A1, EEF1G, EEF2, EGLN3, EIF3E, EIF3H, ELOB, EMB, EMD, EPB41, EPHX2, ESYT1, EVI2B, FABP5, FAM3A, FBLN5, FBLN7, FCER1G, FCMR, FDPS, FGFBP1, FGFBP2, FLNA, FLT3LG, FOS, FSCN1, FTH1, FTL, FUS, FXYD5, FYB1, G3BP2, G6PD, GBP1, GCC2, GCHFR, GDI1, GGA1, GIMAP1, GIMAP4, GIMAP5, GIMAP6, GIMAP7, GLIPR2, GLRX, GNG13, GNG5, GOLGA7, GPR155, GPR183, GPRIN3, GPX4, GSTK1, GZMB, GZMM, H1-3, H4C3, HACD1, HCST, HIGD2A, HILPDA, HLA-A, HLA-B, HLA-C, HLA-E, HLA-F, HMGN1, HMGN4, HNRNPA1, HPRT1, HSD17B10, HSP90B1, HSPA1A, HSPA5, HSPB1, HTATSF1, HUWE1, IAH1, ID2, ID3, IDH2, IDS, IER2, IFITM2, IFITM3, IGBP1, IKBKG, IKZF1, IKZF2, IL10RA, IL10RB, IL16, IL32, IL9R, ILK, INSIG1, IQGAP1, ISOC2, ITGB1, ITGB2, ITM2A, ITM2B, ITM2C, ITPR1, JAML, JUN, JUNB, KCNN4, KIF22, KIR2DL1, KIR2DL3, KIR3DL1, KIR3DL2, KLF6, KLHL42, KLRB1, KPNA2, KRT7, KRT81, KRT86, KTN1, LAT, LBH, LCP1, LGALS1, LGALS3, LIMD2, LIMS1, LMNA, LMO4, LPAR6, LRRN3, LSP1, LTA, LTB, LY6E, MAD2L2, MAF1, MAGED2, MAL, MAP4, MAPKAPK3, MAT2B, MBNL2, MCM3, MED15, METTL8, MGST3, MIF, MIF4GD, MIIP, MSN, MT-ND1, MT-ND3, MT1E, MT1F, MTDH, MVP, MYH9, MYL12A, MYL12B, MYL6, MZT2B, NAA10, NASP, NBAS, NCF4, NCR3, NDUFA12, NDUFB11, NDUFB2, NDUFS5, NEDD8, NELL2, NINJ1, NINJ2, NKG7, NME1, NME2, NMRAL1, NONO, OPTN, ORMDL2, P4HB, PABPC1, PARP1, PARP8, PASK, PCGF5, PCMT1, PCMTD1, PDHA1, PDIA3, PDIA6, PGAM1, PGD, PGK1, PGM2L1, PHB1, PHPT1, PIGC, PIM2, PLEK, PLP2, PNRC1, POLR2E, POLR2F, PPA1, PPDPF, PPP1R2, PRDX2, PRDX3, PRDX4, PRDX5, PRDX6, PRF1, PRG4, PRKAR1B, PRKCH, PRNP, PSMA7, PSMB8, PSMB9, PSME2, PTHLH, PTPRCAP, RABAC1, RACK1, RAN, RASA4, RBBP7, RBL2, RBM3, RBPJ, RBX1, RCBTB2, RCSD1, RECQL, REEP5, RGS1, RGS10, RILPL2, RNF149, RNF19A, RPL10, RPL10A, RPL13, RPL22, RPL22L1, RPL28, RPL30, RPL31, RPL36AL, RPL37, RPL38, RPL4, RPL5, RPL7, RPL8, RPLP0, RPS15, RPS15A, RPS19, RPS2, RPS20, RPS21, RPS25, RPS26, RPS27, RPS27L, RPS28, RPS29, RPS3A, RPS4Y1, RPS5, RSU1, RTKN2, RTL8C, S100A10, S100A11, S100A4, S100A6, SAMHD1, SAMSN1, SARAF, SCPEP1, SDF2L1, SEC11A, SEC61B, SELL, SEM1, SESN3, SFXN1, SH2D2A, SH3BGRL3, SHMT2, SIRPG, SIT1, SIVA1, SMC1A, SMCO4, SNRPD1, SOD1, SON, SPINT2, SPNS1, SQSTM1, SRI, SSR4, STARD3NL, STAT1, STK17A, STK17B, STMN1, STOM, SUSD4, SYNE2, TAGLN2, TALDO1, TAP1, TBCD, TCF7, TERF2IP, TESPA1, TIAM1, TIMP1, TLN1, TMBIM1, TMC8, TMEM243, TMEM50A, TMOD3, TMSB10, TNFAIP8, TNFRSF18, TNFRSF1B, TNFRSF25, TNFSF10, TNFSF8, TOX, TPM4, TPR, TPST2, TRIB2, TSPAN2, TSPO, TXN, TXNIP, U2AF1L4, UBB, UBE2A, UBE2I, UQCR11, UXT, VIM, VMA21, WAS, XCL1, YWHAQ, ZG16B, ZNF683, ZNF706

Column: 12943_2021_1419_MOESM5_ESM.xls-C1_TC2-Gene
Caption: However, DEGs between plaque/tumor vs. patch lesions were generally low in non-malignant cells (Fig. **4**)  Additional file 5: Table S4
Genes (468): A1BG, ACTN4, ADAR, ADGRE5, ADI1, AHNAK, ALOX5AP, ANXA1, ANXA11, ANXA2, ANXA5, ANXA6, AP3S1, APOBEC3G, APRT, AQP3, ARHGAP15, ARHGEF6, ARID5A, ARID5B, ARMC2, ATP1B3, ATP5MC1, ATP5ME, ATP5MK, ATP6AP1, ATP6V1F, B2M, BACH1, BAIAP3, BAX, BBLN, BCAP31, BCAS4, BIN2, BIRC3, BLVRA, BNIP3L, BST2, BTG1, BTN3A2, C12orf75, C1orf162, CALCOCO2, CALM1, CAP1, CAPG, CAPN1, CARS1, CAST, CCDC107, CCL5, CCND2, CCR4, CCR7, CD151, CD247, CD248, CD3E, CD3G, CD40LG, CD52, CD63, CD70, CD74, CD79A, CD9, CD99, CDCA7, CDK2AP2, CDKN1B, CFL1, CHST12, CIRBP, CISH, CKLF, CLEC2B, CLIC1, CLU, CNBP, CNN2, CNOT7, COPS9, CORO1B, COX4I1, COX7B, CPNE2, CRIP1, CSTB, CTSW, CUEDC2, CXCL13, CXCR3, CYBA, DBI, DDIT4, DECR1, DEK, DGKA, DHRS7, DNAJC15, DOK2, DSTN, DYNLL1, EDF1, EEF1A1, EEF1G, EEF2, EGLN3, EIF3E, EIF3H, ELOB, EMB, EMD, EPB41, EPHX2, ESYT1, EVI2B, FABP5, FAM3A, FBLN5, FBLN7, FCER1G, FCMR, FDPS, FGFBP1, FGFBP2, FLNA, FLT3LG, FOS, FSCN1, FTH1, FTL, FUS, FXYD5, FYB1, G3BP2, G6PD, GBP1, GCC2, GCHFR, GDI1, GGA1, GIMAP1, GIMAP4, GIMAP5, GIMAP6, GIMAP7, GLIPR2, GLRX, GNG13, GNG5, GOLGA7, GPR155, GPR183, GPRIN3, GPX4, GSTK1, GZMB, GZMM, H1-3, H4C3, HACD1, HCST, HIGD2A, HILPDA, HLA-A, HLA-B, HLA-C, HLA-E, HLA-F, HMGN1, HMGN4, HNRNPA1, HPRT1, HSD17B10, HSP90B1, HSPA1A, HSPA5, HSPB1, HTATSF1, HUWE1, IAH1, ID2, ID3, IDH2, IDS, IER2, IFITM2, IFITM3, IGBP1, IKBKG, IKZF1, IKZF2, IL10RA, IL10RB, IL16, IL32, IL9R, ILK, INSIG1, IQGAP1, ISOC2, ITGB1, ITGB2, ITM2A, ITM2B, ITM2C, ITPR1, JAML, JUN, JUNB, KCNN4, KIF22, KIR2DL1, KIR2DL3, KIR3DL1, KIR3DL2, KLF6, KLHL42, KLRB1, KPNA2, KRT7, KRT81, KRT86, KTN1, LAT, LBH, LCP1, LGALS1, LGALS3, LIMD2, LIMS1, LMNA, LMO4, LPAR6, LRRN3, LSP1, LTA, LTB, LY6E, MAD2L2, MAF1, MAGED2, MAL, MAP4, MAPKAPK3, MAT2B, MBNL2, MCM3, MED15, METTL8, MGST3, MIF, MIF4GD, MIIP, MSN, MT-ND1, MT-ND3, MT1E, MT1F, MTDH, MVP, MYH9, MYL12A, MYL12B, MYL6, MZT2B, NAA10, NASP, NBAS, NCF4, NCR3, NDUFA12, NDUFB11, NDUFB2, NDUFS5, NEDD8, NELL2, NINJ1, NINJ2, NKG7, NME1, NME2, NMRAL1, NONO, OPTN, ORMDL2, P4HB, PABPC1, PARP1, PARP8, PASK, PCGF5, PCMT1, PCMTD1, PDHA1, PDIA3, PDIA6, PGAM1, PGD, PGK1, PGM2L1, PHB1, PHPT1, PIGC, PIM2, PLEK, PLP2, PNRC1, POLR2E, POLR2F, PPA1, PPDPF, PPP1R2, PRDX2, PRDX3, PRDX4, PRDX5, PRDX6, PRF1, PRG4, PRKAR1B, PRKCH, PRNP, PSMA7, PSMB8, PSMB9, PSME2, PTHLH, PTPRCAP, RABAC1, RACK1, RAN, RASA4, RBBP7, RBL2, RBM3, RBPJ, RBX1, RCBTB2, RCSD1, RECQL, REEP5, RGS1, RGS10, RILPL2, RNF149, RNF19A, RPL10, RPL10A, RPL13, RPL22, RPL22L1, RPL28, RPL30, RPL31, RPL36AL, RPL37, RPL38, RPL4, RPL5, RPL7, RPL8, RPLP0, RPS15, RPS15A, RPS19, RPS2, RPS20, RPS21, RPS25, RPS26, RPS27, RPS27L, RPS28, RPS29, RPS3A, RPS4Y1, RPS5, RSU1, RTKN2, RTL8C, S100A10, S100A11, S100A4, S100A6, SAMHD1, SAMSN1, SARAF, SCPEP1, SDF2L1, SEC11A, SEC61B, SELL, SEM1, SEPTIN9, SESN3, SFXN1, SH2D2A, SH3BGRL3, SHMT2, SIRPG, SIT1, SIVA1, SMC1A, SMCO4, SNRPD1, SOD1, SON, SPINT2, SPNS1, SQSTM1, SRI, SSR4, STARD3NL, STAT1, STK17A, STK17B, STMN1, STOM, SUSD4, SYNE2, TAGLN2, TALDO1, TAP1, TBCD, TCF7, TERF2IP, TESPA1, TIAM1, TIMP1, TLN1, TMBIM1, TMC8, TMEM243, TMEM50A, TMOD3, TMSB10, TNFAIP8, TNFRSF18, TNFRSF1B, TNFRSF25, TNFSF10, TNFSF8, TOX, TPM4, TPR, TPST2, TRIB2, TSPAN2, TSPO, TXN, TXNIP, U2AF1L4, UBB, UBE2A, UBE2I, UQCR11, UXT, VIM, VMA21, WAS, XCL1, YWHAQ, ZG16B, ZNF683, ZNF706

Column: 12943_2021_1419_MOESM5_ESM.xls-C2_TC3-Unnamed_0
Caption: However, DEGs between plaque/tumor vs. patch lesions were generally low in non-malignant cells (Fig. **4**)  Additional file 5: Table S4
Genes (289): ABRACL, ACTN4, AHI1, AHNAK, AHSA1, AICDA, AKR1C3, ALOX5AP, ANP32B, ANXA1, ANXA11, ANXA2, ANXA5, APOBEC3G, APRT, ARPC5L, ATP1B3, ATP5MJ, B2M, BAIAP3, BAX, BBLN, BLVRA, BTG1, CAP1, CAPG, CAST, CCDC85B, CCND3, CCR7, CCT5, CD247, CD27, CD3G, CD47, CD52, CD70, CD79A, CD84, CD8A, CD9, CDCA7, CDK6, CHI3L2, CHN1, CIRBP, CNN2, COX5A, CPM, CPNE2, CRIP1, CST3, CSTB, CTSL, CXCL13, CXCR4, CYBA, CYC1, DDX6, DEK, DHRS7, DOK2, DSTN, DUSP4, DYNLL1, EDF1, EEF1A1, EHD4, EIF2AK1, EMB, ENO1, EPB41, EPHX2, FABP5, FBLN5, FBXW5, FCMR, FKBP3, FLNA, FLOT1, FOS, FPGS, FRMD4B, FTL, FUT8, FYB1, GABARAPL2, GADD45GIP1, GCC2, GCHFR, GGA1, GIMAP1, GIMAP4, GIMAP5, GIMAP7, GLRX, GNG13, GNG4, GOLGA7, GPR155, GPR183, GPX4, GRB2, GRK2, GSTK1, HACD1, HELB, HLA-A, HLA-B, HLA-C, HLA-DPA1, HLA-DPB1, HLA-DRA, HLA-DRB1, HLA-E, HLA-F, HMGN1, HSP90AA1, HSPA5, ICA1, ICOS, IFITM1, IGFBP4, IGFL2, IKZF1, IKZF2, IL10RB, IL16, IL32, IL7R, ILK, ISG20, IST1, ITGB1, ITM2A, ITM2B, ITM2C, ITPR1, JPT1, KIR2DL1, KIR2DL3, KIR3DL1, KLF6, KRT10, KRT14, KRT5, KTN1, LAGE3, LCP1, LGALS1, LGALS3, LIMD2, LIMS1, LIMS2, LMNA, LMNB1, LRRFIP1, LRRFIP2, LRRN3, LTB, MAL, MAT2B, MBNL2, MBP, MGST3, MT-ND4, MT1E, MYL12B, MYL6, MZT2A, MZT2B, N4BP2L2, NAAA, NASP, NDFIP1, NDUFS5, NEDD8, NELL2, NFKBIA, NINJ1, NT5C, P4HB, PABPC1, PASK, PCMTD2, PDIA3, PDIA6, PFN1, PGM2L1, PIM2, PLEK, PLP2, PPA1, PPM1G, PPP1R2, PRDX1, PRDX3, PRELID1, PRG4, PRKACB, PRKCB, PSMA6, PSMB8, PSMB9, PSME2, PTHLH, PTPRN2, RAB37, RAB4A, RAP1B, RBL2, RBX1, RGL4, RPL13, RPL26, RPL30, RPL36AL, RPL39, RPL41, RPS15A, RPS19, RPS24, RPS25, RPS27L, RPS3A, RTKN2, S100A6, S100A7, S100A8, S100A9, SAMSN1, SCCPDH, SELL, SESN3, SFXN1, SH2D2A, SH3BGRL3, SIRPG, SLAMF6, SLC25A6, SLC2A3, SLFN5, SLIRP, SMARCA2, SMCO4, SMS, SNX20, SNX29, SOX4, SPINT2, SPNS1, SRGN, STARD3NL, STMN1, SUSD4, SYNE2, SYNGR2, TAP1, TC2N, TCF7, TERF2IP, TLE5, TMED10, TMEM160, TMEM243, TNFRSF18, TNFRSF1B, TNFRSF4, TNFSF10, TNFSF8, TOB1, TPI1, TPM4, TPR, TPST2, TRIB2, TSC22D3, TSPAN2, TXN, TXNIP, UBB, UBE2I, UCP2, UQCRFS1, VIM, VPS28, VSIR, ZFP36L1, ZG16B

Column: 12943_2021_1419_MOESM5_ESM.xls-C2_TC3-Gene
Caption: However, DEGs between plaque/tumor vs. patch lesions were generally low in non-malignant cells (Fig. **4**)  Additional file 5: Table S4
Genes (290): ABRACL, ACTN4, AHI1, AHNAK, AHSA1, AICDA, AKR1C3, ALOX5AP, ANP32B, ANXA1, ANXA11, ANXA2, ANXA5, APOBEC3G, APRT, ARPC5L, ATP1B3, ATP5MJ, B2M, BAIAP3, BAX, BBLN, BLVRA, BTG1, CAP1, CAPG, CAST, CCDC85B, CCND3, CCR7, CCT5, CD247, CD27, CD3G, CD47, CD52, CD70, CD79A, CD84, CD8A, CD9, CDCA7, CDK6, CHI3L2, CHN1, CIRBP, CNN2, COX5A, CPM, CPNE2, CRIP1, CST3, CSTB, CTSL, CXCL13, CXCR4, CYBA, CYC1, DDX6, DEK, DHRS7, DOK2, DSTN, DUSP4, DYNLL1, EDF1, EEF1A1, EHD4, EIF2AK1, EMB, ENO1, EPB41, EPHX2, FABP5, FBLN5, FBXW5, FCMR, FKBP3, FLNA, FLOT1, FOS, FPGS, FRMD4B, FTL, FUT8, FYB1, GABARAPL2, GADD45GIP1, GCC2, GCHFR, GGA1, GIMAP1, GIMAP4, GIMAP5, GIMAP7, GLRX, GNG13, GNG4, GOLGA7, GPR155, GPR183, GPX4, GRB2, GRK2, GSTK1, HACD1, HELB, HLA-A, HLA-B, HLA-C, HLA-DPA1, HLA-DPB1, HLA-DRA, HLA-DRB1, HLA-E, HLA-F, HMGN1, HSP90AA1, HSPA5, ICA1, ICOS, IFITM1, IGFBP4, IGFL2, IKZF1, IKZF2, IL10RB, IL16, IL32, IL7R, ILK, ISG20, IST1, ITGB1, ITM2A, ITM2B, ITM2C, ITPR1, JPT1, KIR2DL1, KIR2DL3, KIR3DL1, KLF6, KRT10, KRT14, KRT5, KTN1, LAGE3, LCP1, LGALS1, LGALS3, LIMD2, LIMS1, LIMS2, LMNA, LMNB1, LRRFIP1, LRRFIP2, LRRN3, LTB, MAL, MAT2B, MBNL2, MBP, MGST3, MT-ND4, MT1E, MYL12B, MYL6, MZT2A, MZT2B, N4BP2L2, NAAA, NASP, NDFIP1, NDUFS5, NEDD8, NELL2, NFKBIA, NINJ1, NT5C, P4HB, PABPC1, PASK, PCMTD2, PDIA3, PDIA6, PFN1, PGM2L1, PIM2, PLEK, PLP2, PPA1, PPM1G, PPP1R2, PRDX1, PRDX3, PRELID1, PRG4, PRKACB, PRKCB, PSMA6, PSMB8, PSMB9, PSME2, PTHLH, PTPRN2, RAB37, RAB4A, RAP1B, RBL2, RBX1, RGL4, RPL13, RPL26, RPL30, RPL36AL, RPL39, RPL41, RPS15A, RPS19, RPS24, RPS25, RPS27L, RPS3A, RTKN2, S100A6, S100A7, S100A8, S100A9, SAMSN1, SCCPDH, SELL, SEPTIN11, SESN3, SFXN1, SH2D2A, SH3BGRL3, SIRPG, SLAMF6, SLC25A6, SLC2A3, SLFN5, SLIRP, SMARCA2, SMCO4, SMS, SNX20, SNX29, SOX4, SPINT2, SPNS1, SRGN, STARD3NL, STMN1, SUSD4, SYNE2, SYNGR2, TAP1, TC2N, TCF7, TERF2IP, TLE5, TMED10, TMEM160, TMEM243, TNFRSF18, TNFRSF1B, TNFRSF4, TNFSF10, TNFSF8, TOB1, TPI1, TPM4, TPR, TPST2, TRIB2, TSC22D3, TSPAN2, TXN, TXNIP, UBB, UBE2I, UCP2, UQCRFS1, VIM, VPS28, VSIR, ZFP36L1, ZG16B
